Source: Rummagene, which extracts columns of genes from supplementary tables. Genes are given as human symbols even where the study used another organism, and not in the table's order.

Genes (17): MSH3 SYN1 INO80 MSH4 ATR DMC1 MUS81 SMG7 MLH1 ATM SMC1A MSH6 CDC45 SPESP1 SMC5 MSH5 SNTG1
Column: NPH-252-1620-s001.pdf-48-Unnamed_1

Paper: PMC13669793
